Gene lists read by software from the paper's tables and supplementary files (Rummagene). Names were converted to human gene symbols, whatever the organism studied; row order is not kept.

Genes (11): IL6, ATG7, GAS1, PTEN, ANKH, MMP13, MMP14, BCL2, SIRT1, MMP9, RUNX2
Column: etm-21-06-09987.nxml--Target
Caption: Characteristics of miRNAs involved in the process of intervertebral disc degenerationATG7SIRT1GAS1JunDPTENMMP-14MMP-9MMP-13IL-6Bcl-2ANKHRUNX2

Paper: PMC8027750
